Paper: PMC6997219
Source: Rummagene, which extracts columns of genes from supplementary tables. Genes are given as human symbols even where the study used another organism, and not in the table's order.

Column: cmar-11-10969.nxml--Genes
Caption: genes miRNAs from both plasma and BM cell samples that showed a statistical significance (**Table 4**)  ILCregs Associated Genes Related miRNA Expression Patterns from Plasma and BM Cell SamplesSOXPlasma samplesID2ID3IL2RGTGFBR1TGFBR2
Genes (5): TGFBR1, IL2RG, ID3, ID2, TGFBR2
